Paper: PMC13715115
Gene lists read by software from the paper's tables and supplementary files (Rummagene). Names were converted to human gene symbols, whatever the organism studied; row order is not kept.

Column: v1.xml-Table_2-Genes1
Genes (18): IL6, AGRP, TJP1, SLC1A1, SLC2A5, MUC2, GAPDH, SLC2A1, MLN, SLC5A9, NPY, SLC1A4, PYY, MLNR, POMC, TBP, SLC5A1, CCK

Column: v1.xml-Table_8-Genes
Genes (18): POMC, AGRP, SLC2A1, PYY, SLC1A4, SLC1A1, GCG, JAM2, SLC5A9, SLC2A5, TJP1, MLNR, MLN, CCK, SLC5A1, IL6, MUC2, NPY
